Paper: PMC11762703
Source: Rummagene, which extracts columns of genes from supplementary tables. Genes are given as human symbols even where the study used another organism, and not in the table's order.

Column: 41598_2025_Article_87651.nxml-Table_1-Gene_symbol
Genes (23): ANXA5, BCL11A, CABP7, CABS1, EMX1, FEZ2, FGFR3, GLRB, GUCY1A1, INO80B, MEPE, MTMR3, NCAPH2, NT5C1B, OXER1, PAPOLG, PEX13, PTPN13, RAPGEF4, RPL14, SMIM43, SPARCL1, TACC3

Column: 41598_2025_Article_87651.nxml-Table_1-Ensemble_ID
Genes (22): ANXA5, BCL11A, CABP7, CABS1, EMX1, FEZ2, FGFR3, GLRB, GUCY1A1, INO80B, MEPE, MTMR3, NCAPH2, NT5C1B, OXER1, PAPOLG, PEX13, PTPN13, RAPGEF4, SMIM43, SPARCL1, TACC3

Column: 41598_2025_87651_MOESM1_ESM.xlsx-Table_S1-Table_S1_The_results_of_TWAS_analyses_in_cross-tissue
Genes (237): ABCE1, ABCG5, ABCG8, ACTG2, ACYP2, AFF1, AGAP1, AMBN, AMTN, ANKRD23, ANXA5, AP1B1, ARHGAP15, ARHGEF33, ASAP2, ASCC2, ASPNAT, ATP9B, ATRAID, B3GNT2, BANK1, BCL11A, BOLL, C2orf92, C4orf36, C4orf51, CABP7, CABS1, CACNA1I, CBX7, CCDC134, CCT7, CDKL2, CDKN2AIP, CDPF1, CECR2, CEP135, CHKB, CHMP1B, CHRNA1, CHST10, CIMAP1B, CIMIP4, CMPK2, CNNM3, COL3A1, COQ2, CORIN, CPLX1, CPO, CPT1B, CSDC2, CSF2RB, CSN2, CSN3, CSNK1E, DDX17, DENND6B, DKK2, DMC1, DMP1, DOK1, DTYMK, DUSP11, DYSF, EMX1, EPCAM, EPHA4, FAM227A, FAM53A, FARP2, FDCSP, FEZ2, FGFR3, FMNL2, G3BP2, GAK, GATA6, GBX2, GCFC2, GEMIN6, GEN1, GLRB, GRAP2, GRB14, GREB1L, GTPBP1, GUCY1A1, GUCY1B1, GULP1, H1-0, HAAO, HAND2, HAUS3, HHIP, HK2, HNRNPA3, HORMAD2, HPF1, HPGDS, HSPE1, HTN3, IBSP, IDUA, IFT54, IL21, IL36B, IL36R, IL37, INO80B, JOSD1, KANSL3, KDELR3, KDR, KIAA2012, KIF1A, KLHL14, KLHL8, LANCL1, LAPTM4A, LCORL, LGI2, LOXL3, MAB21L4, MAP2, MAPK10, MAPK11, MAPK8IP2, MARCHF4, MATN3, MEI1, MEPE, MITD1, MMAA, MRPL44, MRTFA, MSGN1, MTMR3, MTX2, MYL1, MYOZ2, NAB1, NCAPH2, NCOA1, NEFH, NEIL3, NELFA, NICOL1, NOL10, NOTO, NPY2R, NT5C1B, NUP35, NWD2, ODAM, OXER1, PAPOLG, PATZ1, PDGFC, PEX13, PLAC8, POU4F2, PPARGC1A, PRDM5, PSTPIP2, PTGR3, PTPN13, PTRHD1, RABL2B, RAPGEF4, REEP1, REL, RFX8, RGPD1, RGPD4, RNF181, RPE, RPRM, RTKN, SCRG1, SCRN3, SCTR, SEC14L2, SELENOO, SERPINB4, SERPINB8, SH3BP2, SH3RF1, SLC11A1, SLC25A17, SLC39A10, SLC4A3, SLC75A1, SLC9A4, SMAD1, SMC6, SMIM43, SMR3A, SMR3B, SP3, SPARCL1, STPG2, SULT1B1, SULT1E1, SUN2, SUPT7L, SYCE3, SYNGR1, TAB1, TACC3, TAF1B, TANK, TBX1, TDO2, TGIF1, TMA7B, TMEM121B, TNIP3, TNP1, TNS1, TPRKB, TRMT61B, TRPC3, TTC31, TTLL12, TYMP, UGT2B4, UNC80, UQCR10, USP37, VSNL1, WDR54, WDR7, XBP1, XPO1, ZCCHC4, ZEB2

Column: 41598_2025_87651_MOESM1_ESM.xlsx-Table_S1-Unnamed_3
Genes (239): ABCE1, ABCG5, ABCG8, ACTG2, ACYP2, AFF1, AGAP1, AMBN, AMTN, ANKRD23, ANXA5, AP1B1, ARHGAP15, ARHGEF33, ASAP2, ASB3, ASCC2, ASPNAT, ATP9B, ATRAID, B3GNT2, BANK1, BCL11A, BOLL, C2orf92, C4orf36, C4orf51, CABP7, CABS1, CACNA1I, CBX7, CCDC134, CCT7, CDKL2, CDKN2AIP, CDPF1, CECR2, CEP135, CHKB, CHMP1B, CHRNA1, CHST10, CIMAP1B, CIMIP4, CMPK2, CNNM3, COL3A1, COQ2, CORIN, CPLX1, CPO, CPT1B, CSDC2, CSF2RB, CSN2, CSN3, CSNK1E, DDX17, DENND6B, DKK2, DMC1, DMP1, DOK1, DTYMK, DUSP11, DYSF, EMX1, EPCAM, EPHA4, FAM227A, FAM53A, FARP2, FDCSP, FEZ2, FGFR3, FMNL2, G3BP2, GAK, GATA6, GBX2, GCFC2, GEMIN6, GEN1, GLRB, GRAP2, GRB14, GREB1L, GTPBP1, GUCY1A1, GUCY1B1, GULP1, H1-0, HAAO, HAND2, HAUS3, HHIP, HK2, HNRNPA3, HORMAD2, HPF1, HPGDS, HSPE1, HTN3, IBSP, IDUA, IFT54, IL21, IL36B, IL36R, IL37, INO80B, JOSD1, KANSL3, KDELR3, KDR, KIAA2012, KIF1A, KLHL14, KLHL8, LANCL1, LAPTM4A, LCORL, LGI2, LOXL3, MAB21L4, MAP2, MAPK10, MAPK11, MAPK8IP2, MARCHF4, MATN3, MEI1, MEPE, MITD1, MMAA, MRPL44, MRTFA, MSGN1, MTMR3, MTX2, MYL1, MYOZ2, NAB1, NCAPH2, NCOA1, NEFH, NEIL3, NELFA, NICOL1, NOL10, NOTO, NPY2R, NT5C1B, NUP35, NWD2, ODAM, OXER1, PAPOLG, PATZ1, PDGFC, PEX13, PLAC8, POU4F2, PPARGC1A, PRDM5, PSTPIP2, PTGR3, PTPN13, PTRHD1, RABL2B, RAPGEF4, REEP1, REL, RFX8, RGPD1, RGPD4, RNF181, RPE, RPL14, RPRM, RTKN, SCRG1, SCRN3, SCTR, SEC14L2, SELENOO, SERPINB4, SERPINB8, SH3BP2, SH3RF1, SLC11A1, SLC25A17, SLC39A10, SLC4A3, SLC75A1, SLC9A4, SMAD1, SMC6, SMIM43, SMR3A, SMR3B, SP3, SPARCL1, STPG2, SULT1B1, SULT1E1, SUN2, SUPT7L, SYCE3, SYNGR1, TAB1, TACC3, TAF1B, TANK, TBX1, TDO2, TGIF1, TMA7B, TMEM121B, TNIP3, TNP1, TNS1, TPRKB, TRMT61B, TRPC3, TTC31, TTLL12, TYMP, UGT2B4, UNC80, UQCR10, USP37, VSNL1, WDR54, WDR7, XBP1, XPO1, ZCCHC4, ZEB2

Column: 41598_2025_87651_MOESM1_ESM.xlsx-Table_S2-Table_S2_FUSION_identified_493_significant_genes_associated_with_BPH
Genes (393): AAAS, ACAT1, ACBD3, ACOT13, ACSF2, ADAMTS18, ADRA2C, AFF1, AGO2, AHR, AIP, ALG1L2, ANAPC10, ANKRD13D, ANO9, ANXA2R, APOBEC3C, ARHGAP9, ATE1, ATP5MK, ATP7B, ATRN, AUP1, AZIN1, B3GALT9, B4GALNT4, BAZ2A, BBS7, BCL11A, BCS1L, BET1L, BLK, BMP2, BMP4, BOK, BPIFB4, BRWD1, BTRC, C11orf65, C1QTNF2, C2orf81, C3orf80, C4orf36, C8orf74, C9orf85, CAB39L, CABLES2, CABP4, CADPS2, CALHM2, CARNS1, CATSPERZ, CBFA2T2, CCDC167, CCN3, CCNA2, CCNB1, CCNDBP1, CCNE1, CCNJL, CD300LG, CDADC1, CDC14B, CDC20, CDCA7L, CDIN1, CDK5RAP1, CDKN2C, CFAP43, CFAP58, CHKB, CLDN10, CLDN23, CLEC18B, CLEC3B, CLPTM1L, CNPY4, COL17A1, COMMD2, CORO1B, CORT, COX6C, CPM, CRIM1, CTSB, CTU1, CUL5, CX3CL1, CYB561, CYP26B1, DEFB134, DHX34, DLGAP2, DLK2, DMRTA2, DNAH11, DNAJC3, DNAJC4, DNPH1, DOC2A, DPF2, DTNBP1, DTX3, E2F1, EBLN1, EEFSEC, EFCAB12, EHBP1L1, EMC2, ENPP2, ERC1, ERI1, ERLN, EXOSC9, FAM124A, FAM167A, FAM53A, FAM89B, FBXO22, FBXO24, FBXW2, FDFT1, FEZ2, FGFR2, FGFR3, FGFRL1, FKBP2, FLRT1, FOLR2, FOXP4, FXYD5, FZD5, GABRD, GDF9, GEN1, GLI1, GMEB2, GOSR1, GPA33, GPLD1, GPR158, GSTO1, GSTO2, GSTP1, HAAO, HABP4, HIBADH, HINT1, HIVEP3, HMGN1, HPCAL4, HS6ST3, HSD17B3, HSD17B6, HSPA4, IFT122, IL20RB, ILDR2, INA, INO80B, INO80E, ITPRIP, JOSD1, KCTD13, KLK2, KLK4, LBX2, LEO1, LGI1, LHFPL2, LIPG, LIPJ, LRRC20, LYSMD2, MAEL, MANF, MAP3K13, MAPK3, MARS1, MAU2, MBP, MEGF9, METTL1, MFHAS1, MGAT3, MGLL, MICAL1, MIEF1, MKX, MLLT10, MNAT1, MOGS, MON1B, MPG, MPHOSPH6, MSRA, MSRB2, MTAP, MTHFSD, MTMR3, MTMR9, MYCBPAP, NACA, NAPSA, NCOA1, NDUFAF6, NECAB3, NEURL1, NKAIN1, NKD2, NKX2-6, NKX3-1, NLRP6, NODAL, NPAT, NPTXR, NR2F1, NREP, NSFL1C, NT5C1B, NT5C2, NUDT19, NUDT7, ODAD2, OS9, OXER1, P3H2, PABPC4, PCBD2, PCGF6, PDCD11, PDCL, PEX14, PFN4, PHF11, PHLPP1, PIAS4, PINX1, PIP4K2A, PIP4K2C, PITPNM1, PLCD4, PMS2, POGK, PPP1R14B, PPP1R3B, PPP1R3C, PPP4C, PRAG1, PRDM5, PRDX5, PRIM1, PRR15L, PRXL2C, PSMD13, PSMG1, PTK2, PTPN13, PUS10, PXMP4, RABGAP1, RAD1, RAMP2, RBIS, RBMS2, RCCD1, RCOR3, RDH10, RECQL5, RIC8A, RNASEH2B, RNF212, RNF25, RNGTT, RNPEP, RPL3, RPS6KB2, RSPO2, RSPO3, RTEL1, RTN1, RUVBL1, RYBP, SBSPON, SCAPER, SCCPDH, SCGB1C1, SEC14L6, SEC61A1, SERINC2, SERPINE2, SERTAD3, SETDB2, SH3PXD2A, SHANK1, SIX1, SLBP, SLC25A37, SLC26A5, SLC35G2, SLC35G5, SLC36A4, SLK, SMAD1, SMARCAD1, SMC4, SMC6, SMIM29, SMIM43, SMOC1, SNRNP25, SOD3, SPARCL1, SPN, SPP1, SRD5A1, SSU72, STAG1, STAG3, STAT6, STK3, STK36, STMN3, STN1, STRBP, STYX, SUDS3, SULT1B1, SUN2, SYCE1L, SYNGR1, SYTL1, TAB1, TACC3, TADA1, TAF6, TALDO1, TAOK2, TBC1D23, TERF1, TERT, TEX264, TGFBR3, TLCD3B, TMEM150B, TMEM219, TMEM74, TMEM98, TMOD2, TMOD3, TMUB2, TOMM22, TP53INP1, TRAF1, TRIM38, TRIM73, TSC22D4, TSHZ3, TSPAN31, TTC31, TTLL4, TUBGCP3, TXN, TYMS, UBE2W, UBR7, UGGT2, UGT2B11, UGT2B7, URI1, USP17L2, USP17L7, USP37, UVSSA, VPS13B, VPS33B, WASHC5, WBP1, WDPCP, WDR11, WDR54, WNK1, WNT5B, XKR6, YPEL3, ZBTB38, ZBTB46, ZDHHC11, ZFP36L2, ZNF142, ZNF280D, ZNF316, ZNF367

Column: 41598_2025_87651_MOESM1_ESM.xlsx-Table_S3-Table_S3_The_intersection_genes_between_cross-tissue_and_single-tissue_analyses; 41598_2025_87651_MOESM1_ESM.xlsx-Table_S4-Unnamed_1; 41598_2025_87651_MOESM1_ESM.xlsx-Table_S4-Unnamed_2
Genes (11): BCL11A, FEZ2, FGFR3, INO80B, MTMR3, NT5C1B, OXER1, PTPN13, SMIM43, SPARCL1, TACC3

Column: 41598_2025_87651_MOESM1_ESM.xlsx-Table_S5-Table_S5_MAGMA_gene-based_test_identified_443_significant_genes_associated_with_BPH
Genes (417): ABCC4, ABT1, ABTB1, ACAT1, ADGRG1, ADRM1, AFF1, AFF4, AGER, AGPAT1, AIP, APOM, ASB8, ATP5F1B, ATP5MK, ATRN, AUP1, BABAM2, BAG6, BBS7, BBS9, BCAS3, BCL11A, BCS1L, BET1L, BLK, BLVRB, BNIP5, BOK, BPIFA3, BRWD1, BTN1A1, BTN2A1, BTN2A2, BTN3A2, BTN3A3, C10orf67, C11orf65, C2orf78, C2orf81, C4orf36, C6orf15, CABP4, CALHM1, CALHM2, CASTOR1, CBFA2T2, CBY1, CCDC142, CCDC167, CCHCR1, CCNA2, CCNE1, CCNJL, CDC14B, CDC37L1, CDKN2C, CFAP43, CFAP58, CHKB, CHRM3, CIMAP1A, CLDN10, CLIC1, CLPB, CLPTM1L, CLUL1, CMTR1, CMYA5, COL17A1, COLEC10, COX6C, CREB5, CRIM1, CSNK2B, CUL5, CX3CL1, CYP2C19, CYRIA, DCTN1, DEFB130A, DEFB134, DEFB136, DNAH11, DNAJC1, DNAJC3, DNPH1, DOC2A, DQX1, DSCC1, DZIP1, E2F1, EBLN1, EEFSEC, EGFL8, EMID1, EMSY, EPB41L4A, ERC1, ERI1, ETS2, ETV7, EVX1, EXOSC9, FAF1, FAM167A, FAM227A, FBXW2, FCAMR, FEZ2, FGFR2, FGFR3, FOXF1, FOXL1, FOXP4, FTSJ3, GATA2, GDAP1, GH2, GLI1, GMDS, GMEB2, GPA33, GPANK1, GPC2, GPN1, GPSM3, GPX6, GSTO1, GSTO2, H1-1, H1-5, H2AC14, H2AC16, H2BC13, H2BC15, H3C12, H3C3, H4C1, H4C13, HABP4, HDAC4, HELZ2, HFE, HIBADH, HINT2, HIVEP3, HLA-A, HLA-C, HLA-DQA1, HLA-DQB1, HLA-F, HMGA1, HNF1B, HNF4G, HOXA11, HOXA13, HPSE2, HSD17B6, HSH2D, HSPA4, IDH2, IFT80, IGF2BP2, INA, INHBE, INKA2, INO80B, INPPL1, ITGB4, ITPRIP, JARID2, JAZF1, KBTBD12, KCNS2, KCTD13, KIF5A, KLHL23, KLK2, KLK3, KRT17, LAMB2, LAMTOR4, LBX2, LCE2D, LEO1, LRMDA, LRRC2, LRRC20, LSM2, LTBP3, LYSMD2, LZTFL1, MEGF9, MFHAS1, MGAT3, MKX, MLLT10, MLXIP, MOGS, MRPL3, MRPL53, MSH5, MSRA, MSRB2, MTHFSD, MTMR3, MTMR9, MUCL3, MYOCD, NACA, NCOR2, NECAB3, NEU1, NKAPL, NKX3-1, NODAL, NOTCH4, NSFL1C, NT5C1B, NT5C1B-RDH14, NTN3, NUDT16, ODAD2, OR12D3, OR2B2, OR2J1, OR2J3, OR2W1, OTX1, PABPC4, PBX2, PCBD2, PCGF1, PCGF6, PCNX1, PDCD11, PDSS1, PDSS2, PEX2, PFKM, PGBD1, PHF11, PHF19, PHLPP1, PHOX2A, PIP4K2A, PJA2, PLCD4, PLEKHM3, PNPLA1, PNPO, POGK, POGLUT3, POU5F1, POU5F1B, PPP1R14B, PPP1R3B, PPT2, PRDM1, PRDM14, PRDM5, PRIM1, PRRC2A, PRRT1, PRX, PSMD13, PSMD5, PSMG1, PSORS1C1, PSORS1C2, PTGES3, PTK2, PTPRCAP, PXMP4, R3HDM2, RABGAP1, RAD9A, RC3H2, RCN2, REL, RFPL2, RIC8A, RNASEH2B, RNF212, RNF25, RNF5, RNLS, ROCK1, RPS6KB2, RSPO2, RSPO3, RTEL1, RTKN, RTN4RL2, RUVBL1, SAP30BP, SCAMP1, SCAND3, SCAPER, SCYL1, SENP1, SERPINF1, SETD5, SETDB2, SFR1, SFTA2, SH3PXD2A, SIRT3, SKIDA1, SLBP, SLC13A1, SLC17A1, SLC17A2, SLC17A3, SLC17A4, SLC22A8, SLC25A37, SLC35D2, SLC4A1AP, SLC4A5, SLC6A3, SLK, SLURP1, SMC4, SMIM29, SMIM43, SNX10, SORCS1, SP7, SPARCL1, SRL, STAU2, STK3, STMN3, STN1, STRBP, STRN, SULT1B1, SULT1E1, SUN2, SUPT7L, SYCE1L, SYNGR1, SYNPO2, TAB1, TACC2, TACC3, TADA1, TAF2, TAF5, TAF6, TAOK2, TAX1BP1, TBPL1, TBX3, TBX6, TCF12, TCF19, TEDC2, TERT, TFAP4, TLCD3B, TLX2, TMEM129, TMEM17, TMEM219, TMEM98, TMOD2, TMOD3, TNXB, TOMM22, TPRKB, TRIM26, TRIM27, TRIM31, TRIM38, TRIM59, TRPC3, TRPS1, TRPT1, TSBP1, TTC31, TTC39A, TUBGCP3, TXNDC15, UGGT2, UGT2B7, UQCRC2, VARS1, VPS13B, VWA7, WBP1, WDR11, WDR54, WHR1, WWOX, XKR6, ZBTB26, ZBTB38, ZBTB6, ZFHX3, ZFP57, ZKSCAN1, ZKSCAN3, ZKSCAN4, ZKSCAN8, ZNF165, ZNF251, ZNF280D, ZNF322, ZNF341, ZNF367, ZNF43, ZSCAN12, ZSCAN16, ZSCAN31

Column: 41598_2025_87651_MOESM1_ESM.xlsx-Table_S5-Unnamed_1
Genes (407): ABCC4, ABT1, ABTB1, ACAT1, ADGRG1, ADRM1, AFF1, AFF4, AGER, AGPAT1, AIP, APOM, ASB8, ATP5F1B, ATP5MK, ATRN, AUP1, BABAM2, BAG6, BBS7, BBS9, BCAS3, BCL11A, BCS1L, BET1L, BLK, BLVRB, BNIP5, BOK, BPIFA3, BRWD1, BTN1A1, BTN2A1, BTN2A2, BTN3A2, BTN3A3, C11orf65, C2orf78, C4orf36, C6orf15, CABP4, CALHM1, CALHM2, CBFA2T2, CBY1, CCDC142, CCDC167, CCHCR1, CCNA2, CCNE1, CCNJL, CDC14B, CDC37L1, CDKN2C, CFAP43, CFAP58, CHKB, CHRM3, CIMAP1A, CLDN10, CLIC1, CLPB, CLPTM1L, CLUL1, CMTR1, CMYA5, COL17A1, COLEC10, COX6C, CREB5, CRIM1, CSNK2B, CUL5, CX3CL1, CYP2C19, CYRIA, DCTN1, DEFB130A, DEFB134, DEFB136, DNAH11, DNAJC1, DNAJC3, DNPH1, DOC2A, DQX1, DSCC1, DZIP1, E2F1, EBLN1, EEFSEC, EGFL8, EMID1, EMSY, EPB41L4A, ERC1, ERI1, ETS2, ETV7, EVX1, EXOSC9, FAF1, FAM167A, FBXW2, FCAMR, FEZ2, FGFR2, FGFR3, FOXF1, FOXL1, FOXP4, FTSJ3, GATA2, GDAP1, GH2, GLI1, GMDS, GMEB2, GPA33, GPANK1, GPC2, GPN1, GPSM3, GPX6, GSTO1, GSTO2, H1-1, H1-5, H2BC13, H2BC15, H3C12, HABP4, HDAC4, HELZ2, HFE, HIBADH, HINT2, HIVEP3, HLA-A, HLA-C, HLA-DQA1, HLA-DQB1, HLA-F, HMGA1, HNF4G, HOXA11, HOXA13, HPSE2, HSD17B6, HSH2D, HSPA4, IDH2, IFT80, IGF2BP2, INA, INHBE, INKA2, INO80B, INPPL1, ITGB4, ITPRIP, JARID2, JAZF1, KBTBD12, KCNS2, KCTD13, KIF5A, KLK2, KLK3, KRT17, LAMB2, LAMTOR4, LBX2, LCE2D, LEO1, LRMDA, LRRC2, LRRC20, LSM2, LTBP3, LYSMD2, LZTFL1, MEGF9, MFHAS1, MGAT3, MKX, MLLT10, MLXIP, MOGS, MRPL3, MRPL53, MSH5, MSRA, MSRB2, MTHFSD, MTMR3, MTMR9, MUCL3, MYOCD, NACA, NCOR2, NECAB3, NEU1, NKAPL, NKX3-1, NODAL, NOTCH4, NSFL1C, NT5C1B, NT5C1B-RDH14, NTN3, NUDT16, ODAD2, OR12D3, OR2B2, OR2J1, OR2J3, OR2W1, OTX1, PABPC4, PBX2, PCBD2, PCGF1, PCGF6, PCNX1, PDCD11, PDSS1, PDSS2, PEX2, PFKM, PGBD1, PHF11, PHF19, PHLPP1, PHOX2A, PIP4K2A, PJA2, PLCD4, PLEKHM3, PNPLA1, PNPO, POGK, POGLUT3, POU5F1, POU5F1B, PPP1R14B, PPP1R3B, PPT2, PRDM1, PRDM14, PRDM5, PRIM1, PRRC2A, PRRT1, PRX, PSMD13, PSMD5, PSMG1, PSORS1C1, PSORS1C2, PTGES3, PTK2, PTPRCAP, PXMP4, R3HDM2, RABGAP1, RAD9A, RC3H2, RCN2, REL, RFPL2, RIC8A, RNASEH2B, RNF212, RNF25, RNF5, RNLS, ROCK1, RPS6KB2, RSPO2, RSPO3, RTEL1, RTKN, RTN4RL2, RUVBL1, SAP30BP, SCAMP1, SCAND3, SCAPER, SCYL1, SENP1, SERPINF1, SETD5, SETDB2, SFR1, SFTA2, SH3PXD2A, SIRT3, SKIDA1, SLBP, SLC13A1, SLC17A1, SLC17A2, SLC17A3, SLC17A4, SLC22A8, SLC25A37, SLC35D2, SLC4A1AP, SLC4A5, SLC6A3, SLK, SLURP1, SMC4, SMIM29, SMIM43, SNX10, SORCS1, SP7, SPARCL1, SRL, STAU2, STK3, STMN3, STN1, STRBP, STRN, STYXL2, SULT1B1, SULT1E1, SUN2, SUPT7L, SYCE1L, SYNGR1, SYNPO2, TAB1, TACC2, TACC3, TADA1, TAF2, TAF5, TAF6, TAOK2, TAX1BP1, TBPL1, TBX3, TBX6, TCF12, TCF19, TEDC2, TERT, TFAP4, TLCD3B, TLX2, TMEM129, TMEM17, TMEM219, TMEM98, TMOD2, TMOD3, TNXB, TOMM22, TPRKB, TRIM26, TRIM27, TRIM31, TRIM38, TRIM59, TRPC3, TRPS1, TRPT1, TSBP1, TTC31, TTC39A, TUBGCP3, TXNDC15, UGGT2, UGT2B7, UQCRC2, VARS1, VPS13B, VWA7, WBP1, WDR11, WDR54, WHR1, WWOX, XKR6, ZBTB26, ZBTB38, ZBTB6, ZFHX3, ZFP57, ZKSCAN1, ZKSCAN3, ZKSCAN4, ZKSCAN8, ZNF165, ZNF251, ZNF280D, ZNF322, ZNF341, ZNF367, ZNF43, ZSCAN12, ZSCAN16, ZSCAN31

Column: 41598_2025_87651_MOESM1_ESM.xlsx-Table_S6-Table_S6_The_results_of_FOCUS_precision_positioning
Genes (190): ADCY9, ANKS3, ANO9, ANXA5, ATP1B3, ATP5MK, B4GALNT4, BBS7, BCL11A, BET1L, BLTP1, BMI1, BRD9, BTN3A2, BTN3A3, C4A, C5orf24, CAB39L, CBX3, CCHCR1, CCNA2, CDCA7L, CDHR5, CLMB, CLPTM1L, COMMD3, COX6C, CREB5, CXCL14, DAAM1, DHX16, DLEU7, DNAH11, DNAJC1, DTNBP1, EEFSEC, EHMT2, EMC8, EPS8L2, ERAP1, ERAP2, EVX1, EXOSC9, FAM193A, FGFR3, FLOT1, FOXC2, FOXL1, GATA2, GLIS2, GLRB, GPANK1, GRIA2, GRK7, GTF2H4, H1-2, H2AC14, H2AC6, H2BC11, H2BC12, H2BC15, H2BC4, H2BC6, H3C10, H4C9, HIBADH, HLA-C, HLA-F, HMGA1, HOXA1, HOXA10, HOXA11, HOXA4, HOXA5, IFITM2, INO80B, IRF7, JARID2, KBTBD12, KCNRG, LETM1, LIX1, LNPEP, LOC124906010, LPCAT1, LY6G5C, MACROH2A1, MAF, MCM2, MDC1, MGLL, MKX, MLLT10, MOGS, MRPL36, MSH5, MTHFSD, MUCL3, NDUFS6, NELFA, NIPAL2, NKAPL, NKD2, NKX3-1, NR2F1, NRM, NT5C1B, NUDT16L1, ODAD2, OR2B8, OR2H2, OR2I1, OSR1, OSR2, PACSIN1, PAPOLG, PDGFC, PEX13, PGBD1, PHF11, PITX1, PKP3, POLR1H, PPP1R10, PRRC2A, PSMD13, PSORS1C1, PSORS1C2, PUS10, PXYLP1, QRFPR, RAB18, RAB7A, RASA2, RDH14, REL, RIOK2, RNF5, RNF7, RPN1, RTN1, RUVBL1, SANBR, SCAND3, SCGB1C1, SCGN, SEC24A, SEC61A1, SETDB2, SFTA2, SLBP, SLC12A7, SLC25A37, SLC6A3, SMIM29, SMIM43, SNX10, SP4, SP8, SPAG6, SPRYD7, SPSB4, STK3, SUDS3, TACC3, TAX1BP1, TCF19, TERT, TFAP4, TIFAB, TMEM129, TNFRSF10A, TRIM27, TRIP13, TSHZ3, TUBB, TXNDC15, UVSSA, VPS13B, ZBTB38, ZDHHC11, ZDHHC11B, ZKSCAN3, ZKSCAN4, ZKSCAN8, ZNF165, ZNF184, ZSCAN16, ZSCAN26, ZSCAN9

Column: 41598_2025_87651_MOESM1_ESM.xlsx-Table_S6-Unnamed_1
Genes (188): ADCY9, ANKS3, ANO9, ANXA5, ATP1B3, ATP5MK, B4GALNT4, BBS7, BCL11A, BET1L, BLTP1, BMI1, BRD9, BTN3A2, BTN3A3, C4A, C5orf24, CAB39L, CBX3, CCHCR1, CCNA2, CDCA7L, CDHR5, CLMB, CLPTM1L, COMMD3, COX6C, CREB5, CXCL14, DAAM1, DHX16, DLEU7, DNAH11, DNAJC1, DTNBP1, EEFSEC, EHMT2, EMC8, EPS8L2, ERAP1, ERAP2, EVX1, EXOSC9, FAM193A, FGFR3, FLOT1, FOXC2, FOXL1, GATA2, GLIS2, GLRB, GPANK1, GRIA2, GRK7, GTF2H4, H1-2, H2AC14, H2AC6, H2BC11, H2BC12, H2BC15, H2BC4, H2BC6, H3C10, H4C9, HIBADH, HLA-C, HLA-F, HMGA1, HOXA1, HOXA10, HOXA11, HOXA4, HOXA5, IFITM2, INO80B, IRF7, JARID2, KBTBD12, KCNRG, LETM1, LIX1, LNPEP, LPCAT1, LY6G5C, MACROH2A1, MAF, MCM2, MDC1, MGLL, MKX, MLLT10, MRPL36, MSH5, MTHFSD, MUCL3, NDUFS6, NELFA, NIPAL2, NKAPL, NKD2, NKX3-1, NR2F1, NRM, NT5C1B, NUDT16L1, ODAD2, OR2B8, OR2H2, OR2I1, OSR1, OSR2, PACSIN1, PAPOLG, PDGFC, PEX13, PGBD1, PHF11, PITX1, PKP3, POLR1H, PPP1R10, PRRC2A, PSMD13, PSORS1C1, PSORS1C2, PUS10, PXYLP1, QRFPR, RAB18, RAB7A, RASA2, RDH14, REL, RIOK2, RNF5, RNF7, RPN1, RTN1, RUVBL1, SANBR, SCAND3, SCGB1C1, SCGN, SEC24A, SEC61A1, SETDB2, SFTA2, SLBP, SLC12A7, SLC25A37, SLC6A3, SMIM29, SMIM43, SNX10, SP4, SP8, SPAG6, SPRYD7, SPSB4, STK3, SUDS3, TACC3, TAX1BP1, TCF19, TERT, TFAP4, TIFAB, TMEM129, TNFRSF10A, TRIM27, TRIP13, TSHZ3, TUBB, TXNDC15, UVSSA, VPS13B, ZBTB38, ZDHHC11, ZDHHC11B, ZKSCAN3, ZKSCAN4, ZKSCAN8, ZNF165, ZNF184, ZSCAN16, ZSCAN26, ZSCAN9

Column: 41598_2025_87651_MOESM1_ESM.xlsx-Table_S7-Unnamed_1; 41598_2025_87651_MOESM1_ESM.xlsx-Table_S8-Unnamed_1; 41598_2025_87651_MOESM1_ESM.xlsx-Table_S8-Unnamed_3; 41598_2025_87651_MOESM1_ESM.xlsx-Table_S9-Table_S9_The_results_of_Bayesian_colocalization_analysis; 41598_2025_87651_MOESM1_ESM.xlsx-Table_S10-Unnamed_5
Genes (5): BCL11A, FGFR3, INO80B, NT5C1B, TACC3
